Paper: PMC7619616
Gene lists read by software from the paper's tables and supplementary files (Rummagene). Names were converted to human gene symbols, whatever the organism studied; row order is not kept.

Column: EMS219627-supplement-Table_S2.xlsx-gene_modules-ENSMODG00000015811_POU5F1
Genes (19): APOA2, DLL1, ELAVL4, FOXA2, FST, GATA3, GATA5, HAND1, HAND2, KDR, MEOX1, OTX2, PAX6, PAX8, RUNX1, SOX9, TBXT, TCF21, TFAP2C

Column: EMS219627-supplement-Table_S2.xlsx-gene_modules-ENSMODG00000017269_POU5F3
Genes (20): APOA1, CDH1, ENPP3, FLI1, FOXF1, GATA1, GATA6, HES7, IRX3, ISL1, MEOX1, NKX1-2, OTX1, PAX2, PAX3, PITX1, SHH, SOX10, TBX5, TFAP2C

Column: EMS219627-supplement-Table_S2.xlsx-gene_modules-ENSMODG00000017979_NANOG
Genes (21): ALX1, ANPEP, CDX1, CDX2, DLX2, DMRT2, FOXJ1, GATA6, GBX2, GRHL2, IRX3, MTTP, MYL4, NKX6-1, NOS3, ONECUT2, OSR1, PAX2, PECAM1, TBX6, TCF15

Column: EMS219627-supplement-Table_S2.xlsx-gene_modules-Unnamed_4
Genes (13): CDX1, CDX2, DKK1, EN1, FGF10, FOXI3, FST, HES5, HOXA1, ISL1, MYL7, SFRP1, TFAP2B

Column: EMS219627-supplement-Table_S2.xlsx-gene_modules-Unnamed_5
Genes (6): HESX1, MYF5, PAX3, SNAI2, TBXT, TNNT2

Column: EMS219627-supplement-Table_S5.xlsx-definitive_endoderm-gene
Genes (234): AACS, AASS, ABCA5, ABCC2, ACBD7, ACKR3, ADGRL2, ADGRL4, AFDN, AGR3, AKR1A1, ALDH1L1, ALG5, ANGPT1, ANGPT2, ANKH, ANPEP, ANXA1, ARG1, ARMH4, ATF3, ATP1A1, ATP5F1B, ATP6AP2, ATP6V0A4, ATP6V1B1, ATP6V1F, ATP6V1G1, BACH2, BAMBI, BARD1, CALR, CASP8AP2, CDA, CDV3, CFAP20, CFAP45, CHCHD2, CLIC1, CMPK1, CNTFR, COL5A2, COX4I1, COX5B, COX6B1, COXFA4, CPM, CRABP2, CRYZ, CSRNP3, CSTB, CTSH, CUBN, CXCL14, CXXC5, CYB5D1, DAB2, DAPK1, DCTPP1, DEGS1, DLX3, DNMT3B, DPP4, DSP, DSTN, E2F7, EGF, EGFL6, EGR1, EIF4E3, ELF3, ELOF1, EMP2, EMX2, EN1, ENPP3, ERBIN, ESRRB, EVA1B, FEZ1, FOLH1, FREM1, FRMD5, FUCA1, GALM, GATA2, GATA5, GCDH, GFRA2, GMPPB, GSS, H2AZ1, HAND1, HAPLN3, HDLBP, HES7, HIPK1, HK1, HLTF, HMGB2, HMGB3, HMGCL, HMGCR, HNRNPAB, HOXA2, HOXA5, HOXB1, HOXD4, HSP90B1, IGDCC3, IL6ST, IRAG1, IRX1, IRX3, ISL1, KCNIP1, KDR, KIT, KRT18, LCLAT1, LCP1, LIN28B, LIX1, MACROH2A2, MAFB, MAL, MANBA, MDH1, MEIS1, MELK, MGST1, MMACHC, MME, MSANTD1, MYO1B, MYO5C, MYO6, NAGA, NCAM2, NDST3, NHERF1, NKD1, NME4, NUCB2, PAICS, PAK1, PDGFA, PDLIM1, PEX6, PGM3, PHACTR1, PICALM, PIGH, PIRT, PLA2G7, PLBD1, PLEKHA2, PLOD2, PLS3, PPIL6, PRDX2, PRDX4, PRKAR2B, PROM1, PSIP1, PTCH1, PTN, PYCARD, RAB1A, RASGEF1B, RASL11A, RGMA, RHOU, RIC8B, RPL22, RPL6, RPS7, RRAGD, RRM2, S100A6, SACK1G, SCD5, SEC61B, SEMA3C, SERP1, SERPINB11, SERPINI1, SGK1, SLBP, SLC15A1, SLC15A2, SLC16A1, SLC16A3, SLC25A27, SLC25A53, SLC3A2, SLC43A3, SLC7A3, SMARCA2, SMARCA5, SMOC2, SNRNP200, SNRPD2, SNX9, SOST, SPATS2L, SPRY4, SPTAN1, SSR3, STMN1, STMN2, STON2, SUCO, SULF2, SUPT16H, SV2B, SYT11, TCF12, TENM3, TFAP2C, TFDP2, TG, TMPO, TMSB10, TPR, UBA52, UHRF1, UPP1, USP44, VAT1, VEGFA, VEGFC, WDR76, ZNF292

Column: EMS219627-supplement-Table_S6.xlsx-ribosome_biogenesis-Ribosome_biogenesis
Genes (213): AATF, ABCE1, ABT1, BMS1, BOP1, BRIX1, BUD23, BYSL, C1D, C1QBP, CHD7, CUL4A, DCAF13, DDX10, DDX17, DDX18, DDX21, DDX27, DDX28, DDX31, DDX47, DDX49, DDX51, DDX52, DDX54, DDX56, DHX29, DHX30, DHX37, DIMT1, DIS3, DKC1, DROSHA, EBNA1BP2, EFL1, EIF2A, EIF6, EMG1, ERAL1, ERCC2, ERI1, ERI2, ERI3, ESF1, EXOSC1, EXOSC10, EXOSC2, EXOSC3, EXOSC4, EXOSC5, EXOSC6, EXOSC7, EXOSC8, EXOSC9, FASTKD2, FBL, FCF1, FDXACB1, FTSJ3, GAR1, GLUL, GNL2, GTF2H5, GTF3A, GTPBP10, GTPBP4, HEATR1, HEATR3, HELQ, IMP3, IMP4, IPO4, IPO9, ISG20, KAT2B, KRI1, KRR1, LSG1, LSM6, LTO1, LYAR, MAK16, MDN1, METTL15, METTL17, METTL18, METTL5, MPHOSPH10, MPHOSPH6, MPV17L2, MRM1, MRM3, MRPL1, MRPL10, MRPL22, MRPL36, MRPS11, MRPS2, MRPS7, MRTO4, MTERF3, MTREX, NAT10, NGDN, NHP2, NIP7, NLE1, NMD3, NOB1, NOC4L, NOL10, NOL11, NOL6, NOM1, NOP14, NOP53, NOP56, NOP58, NOP9, NPM3, NSA2, NSUN3, NSUN5, NVL, PAK1IP1, PDCD11, PELP1, PES1, PIH1D2, PIN4, PINX1, POP4, POP5, POP7, PPAN, PRKDC, PWP1, RAN, RBIS, RCL1, REXO4, RIOK1, RIOK3, RIOX2, RPF1, RPF2, RPL11, RPL24, RPL27, RPL3, RPL35, RPL3L, RPL5, RPL6, RPL7L1, RPLP0, RPP25, RPP40, RPS14, RPS17, RPS19, RPS27L, RPS8, RPUSD1, RPUSD2, RPUSD4, RRN3, RRP12, RRP15, RRP1B, RRP7A, RRP9, RRS1, RSL24D1, SBDS, SDAD1, SHQ1, SIRT7, SRFBP1, SURF6, SUV39H1, TBL3, TENT4B, TFB1M, TRAF7, TSC1, TSR1, TSR3, URB1, UTP11, UTP15, UTP18, UTP20, UTP23, UTP25, UTP3, UTP4, UTP6, WDR12, WDR3, WDR36, WDR43, WDR46, WDR55, WDR74, WDR75, XPO1, XRCC5, YBEY, YTHDF2, ZCCHC4, ZNF622, ZNHIT3
